Gene lists read by software from the paper's tables and supplementary files (Rummagene). Names were converted to human gene symbols, whatever the organism studied; row order is not kept.

Genes (7): MMP9 CCL3 S100A9 NLRP3 FPR1 SOCS3 ALOX5
Column: v1.xml-Table_4-Transcript

Paper: PMC12704444
